Paper: PMC4766491
Gene lists read by software from the paper's tables and supplementary files (Rummagene). Names were converted to human gene symbols, whatever the organism studied; row order is not kept.

Column: srep21243.nxml--Nearest_gene
Genes (9): EPHA6, FAM13A, OLFM4, AKR1C2, IL6, BEND4, ZFYVE28, APOE, ASIC2
